Paper: PMC13642821
Source: Rummagene, which extracts columns of genes from supplementary tables. Genes are given as human symbols even where the study used another organism, and not in the table's order.

Column: v1.xml-TABLE_2-Gene
Genes (8): IFIT1, MTHFD2L, OAS1, NDUFA9, SMURF2, FZD3, BMP2, CXCL8

Column: v1.xml-TABLE_3-Gene
Genes (5): BMP8B, SAA2, WNT7B, ICAM5, NOTCH4

Column: v1.xml-TABLE_4-Gene
Genes (22): RAD17, HMGA1, COG6, SUZ12, TOPBP1, ERO1A, METTL14, CXCL6, TXN, BUB1, CXCL5, HIGD1A, MMP3, CXCL1, CHEK2, RAB27B, COG5, MMP1, RAB8B, FANCM, SEC62, HMGA2

Column: Table2.xlsx-SIGNIFICATIVE-Unnamed_1
Genes (555): LYSMD2, RPL22L1, COG6, SWT1, UBA3, PODN, BRCA1, EFCAB7, EIF3E, SAMD4B, CTIF, RPL37, CEP57, PHLPP2, ABCC2, FADS3, MRTFB, RASL10B, RPL34, GCN1, MICAL3, SNX2, HDHD3, UCHL3, PLEKHA5, ENTPD3, FLNA, MT-ND4, ZNF695, TBC1D3, RLF, DGKG, NTNG1, SDC2, TRPC1, SBF1, HYPK, TOPBP1, MTCL3, PXDN, ARHGEF10L, RFC5, ARHGEF17, GATD1, MT-ND3, FAP, SYNPO2, VPS28, ID3, GPN2, MT-ND4L, TRMT5, AHDC1, KRT80, DTNA, FKBP9, OGFOD3, IRGQ, ATXN10, MMP1, ZNF668, CDCP1, AVPI1, BIRC3, GLS, ZC3H15, PTPN21, CEP152, CPSF1, ECT2, ZNF704, RPS24, CDC14B, NUDT5, POLE4, ATP13A1, C1orf21, STEAP2, CDK15, SHLD2, ZNF260, CLTCL1, BUB1, RAB8B, NUTM2A, TUBB2B, MT-CO2, MGP, CDH4, OAZ3, CD99L2, RAD51AP1, OSBPL10, BNIP3, ZSCAN5A, SUZ12, PHLDA1, CSKMT, CCDC82, RNF111, SUPT4H1, ACTN1, HMGB1, DGCR8, PI4K2B, OAS2, PRPS1, UBE2W, PPP3CC, DMWD, ZHX3, TOLLIP, RASA1, COL8A2, CYB5R4, METTL14, LACC1, NXT2, SIK1, GPHRB, MAGEH1, NEK8, IQCE, PCSK7, ATP8A2, GALNT10, PDCD10, CFAP44, MMP3, THBS3, STX10, TMEM170B, ARHGEF19, FRA10AC1, DPP9, SLC39A3, GABPA, B4GALT6, SF3B6, WDR48, NT5E, PRSS23, ITGA11, CCDC170, FRY, CEP44, CCDC7, ATG4C, SERPINA3, MYH11, RPL23, TTLL5, CTSS, MT-ND2, ALPK2, DGKD, JUND, AEBP2, RAD51D, RAB27B, MRPL13, NR2F6, GAS2L3, TBC1D2, ZNF646, TMEM185A, NSMCE4A, ADAMTS7, CITED2, ZNF529, SLC30A9, RASSF7, AGFG2, LOXL2, CLK1, SOCS2, MCUB, LSG1, LSS, SUB1, ADK, TOM1, ZNF787, C2orf42, LRIF1, RARS1, SKIL, U2SURP, ERO1A, UQCC6, ANAPC10, FHL3, CSTF3, THRB, CTNNBIP1, CHEK2, ACKR4, HSP90AA1, CTSL, C1GALT1C1, SEPTIN11, CDADC1, ADARB1, SHANK1, NDUFB3, LSM3, NOM1, GOLGA8B, HIGD1A, GALNS, ZBTB6, RHOB, ZNF654, MRPL34, GTF3C5, PLXNA3, NSMCE1, DGKQ, STK11, MKLN1, C5orf34, RMDN1, RFFL, PCDHGB3, PPP1CA, POMT2, SHARPIN, PIEZO1, ERCC6L2, RTL1, CASP3, GCLC, ARHGAP11B, DACT1, RGS2, KCND3, EHHADH, COPS4, SPARC, CASP8AP2, PAWR, MASP1, DEPTOR, KRR1, RNMT, KMT2D, POC1B, CENPK, ATP6V0A2, INO80, B2M, RCC2, PIGB, UBE2Q1, HDAC10, NES, SMIM43, POLI, CNIH4, SFR1, SMC2, BBIP1, CCAR2, TLCD3A, LEMD3, RBPJ, AKNA, RALGAPA2, ORC3, TFPI, PREX1, ADGRG6, PNPLA8, CAPZA1, ARHGEF33, EFHD1, RAB11FIP5, FPGT, IFT81, RAD17, RFESD, DOP1B, GCNT3, TUFT1, RPGR, PHKA2, RBM14, OSBPL7, COMP, UBA2, ADIRF, MAT2B, CENPQ, C11orf96, APIP, NFE2L1, DOK1, MTMR1, LRRC19, CENPE, RPS6KC1, ADAP1, MIER1, CCDC107, RABGGTB, PHF12, SPAG16, HMGA2, NIPSNAP3A, SERPINH1, TENM2, SERPINB9, DTWD1, PROCR, SHC4, SRXN1, DIP2C, TMEM68, C1GALT1, TP53I11, CCDC25, RPS6KB2, AMOTL2, MAFK, PCNX1, ZNF292, C1orf54, HMGA1, ABCA7, RGS17, CXCL5, THAP6, MFAP4, ITGA8, NSA2, GPC1, DNAJC10, CHURC1, CFAP36, PNISR, TMEM132B, DNASE1, EPHB4, ETV2, ELMOD2, STEAP1, HAPLN3, PFDN4, H2AC6, NCOR2, CD68, FANCM, KATNB1, TRIM61, ZNF195, GRK2, TMEM107, RSF1, MT-ND1, PARP6, OBI1, SLC25A36, TBC1D8B, KCNH1, ARF3, MTSS2, VPS36, TMEM119, FLNB, COG5, TBC1D19, SLC16A6, VPS35L, ZBTB43, FSTL3, PPP1R12B, ZNF124, POLH, KCTD11, MEGF6, ARHGEF4, TRAM2, SPRN, RBM47, ATP13A2, RPS7, AMZ1, PAX6, HDAC7, PHF11, SVIP, C11orf87, STK40, UQCRB, RNPC3, LUC7L3, SLC12A4, NECTIN1, CXCL6, TXNDC9, GPC4, PLEKHG2, CEP76, COL1A2, PCDHB11, CXCL1, GPATCH11, ETV4, FLNC, TXN, ACTB, TIMM29, SULF2, MYH9, GMFB, CAVIN1, CDC42EP5, DTWD2, RPL26, MRPL50, LBH, RICTOR, GADD45B, CRY2, WWP2, CNIH1, FBRSL1, PRORP, SCFD1, NPDC1, ANKRD12, PFDN1, ACTG1, DNAH1, ATP5F1C, ZNF497, IFIT5, RPL7, C8orf58, ETV1, COL11A1, NPR2, TNRC6C, ZDHHC21, LRRC1, CEP170, ZDHHC7, SAMD9, AHCYL2, GTF3C1, MORN4, CLIC3, TUBB6, RPL9, KIAA0825, HAUS2, TATDN3, RPL21, RAB11FIP3, C1QTNF5, FUNDC2, RPAP2, RNF13, COX7B, OSBPL3, FAM185A, LXN, TENM4, KIF7, CIRBP, ABI2, PTPN22, MARVELD1, ZNF774, BLZF1, PTPRU, FOXD1, GSK3B, MICALL1, PSMA4, SMARCD3, PGGHG, TMEM97, SMARCA4, LRP2BP, MYOT, CA12, MTREX, KIAA1586, MRPL3, RYR3, BCAP29, ACTA2, NDST1, ADGRL4, NUP37, TIMM13, ZBTB41, LPCAT1, INTU, BRMS1L, ZEB1, ADGRF3, RAPGEF5, SEC62, RPS3A, AJUBA, SPIRE1, MOCS2, MSTO1, CHST15, CD9, PLEKHG3, FAIM, ESCO2, LETM1, DAB2IP, PRKX, SRP72, COLQ, FBXO10, LMCD1, ZNF454, USP22, C1orf198, SPATA17, UBXN8, ADAMTS4, KYAT3, SPTBN2, PRRC1, EIF5, SMIM8, ZNF319, PSMA6, CCDC69, GPRASP1, PIP4K2B, DCP2, BRWD1, SDC1, MICU3, SLC25A16, PLA2G4B, TMEM106B, PLA2G4A, CTAGE4, RNH1, ATP6V1G2, SYT15, DUSP14, FNDC1, DPM1, MLANA, HYCC1

Column: Table1.xlsx-SIGNIFICATIVE-Unnamed_1
Genes (293): GPRASP3, DCDC2B, TMEM134, KCNJ6, CEMP1, STIMATE-MUSTN1, PSMC6, NKAIN2, ZNF230, EFCAB10, FASN, HAS3, DOK3, ZNF682, SLC29A4, SPATA9, SELENOT, IFIT1, INAVA, PCSK4, PKIA, PLXND1, KCNK15, RUNDC3B, LPXN, MDGA1, DGKD, PODN, MICAL3, TSC2, HMGN5, FCSK, ESRP2, AHDC1, GPAM, PEX11A, SLC15A3, C6orf136, D2HGDH, SLC1A7, MUC6, TMEM59L, SYCE1L, SLC39A10, KCNJ2, TPP1, DMTN, MRPS18C, OBSL1, NAPRT, FAM171A2, CASKIN2, NOTCH4, DNAJB4, MYO1F, ARHGAP27, AUNIP, C8orf82, ZNF563, MOB3B, ACP1, ICAM5, AGMO, HAUS7, MRNIP, MCUB, DCLRE1C, SPESP1, ZNF594, COQ8B, GCH1, NT5E, ERMN, KRTAP2-3, SCHIP1, IVD, COL11A1, NDUFA9, R3HCC1, RGS5, ZNF394, BHLHE41, PPDPF, PSMB1, C1RL, MEIS3, CXCR6, RBM14-RBM4, KRT16, TTC7B, CABYR, CAMK2N2, FPGT-TNNI3K, MFSD6, TECPR2, CNKSR2, TC2N, BEAN1, TRAF3IP3, KIAA1549L, SLC20A1, BMP2, KCTD13, RPGR, TRIM73, SPMIP2, RIMS4, TRIM35, ZNF84, TOP1MT, RPL38, DAD1, NPHP3, KCNH1, BDKRB1, MT2A, ATP5MK, CDC42BPG, TSLIG3C, SERPINB2, FAM220A, SIDT2, C3orf38, OAS1, APBA2, ADAMTSL5, POU2F2, CD37, SOX13, TRMT1L, OTUD3, TMEM35A, DMAC2L, ARHGAP39, AGTPBP1, CNPY2, DMRTA1, PHKA1, AKR1C1, QTRT1, ABCA2, SLC25A27, PYURF, BBOF1, DNASE1, TENM4, CLSTN3, SNX24, KRT80, PABIR3, ABCA7, SLC35E2B, BSCL2, ADGRA3, BMP8B, PKP1, ZNF627, FAT2, MTHFD2L, TTPAL, IDUA, SULT1A4, CYP27A1, SMIM26, SNORC, FNDC1, NDUFB1, AGAP3, SLC27A1, DENND2B, ATXN3, CNNM2, LY96, HACL1, CDKN1B, GALNT6, AMT, SOD3, PLIN4, ABCD4, TMEM196, SMURF2, PLEKHH3, ZNF692, EXO1, AP1G2, TLCD2, CUL9, TMEM130, HDIP1, COMMD8, KRABD3, ITIH4, PTPN4, SPSB2, FRA10AC1, FMNL1, PAK3, SNIP1, SUGCT, PTPN22, GKAP1, SPTBN2, ALG14, SHQ1, RAB26, ZNF713, LXN, GALNT16, GPRC5C, ADH4, SAMD3, HHIP, DYNC1I1, PLA2G4A, DDI2, FBXL19, ARHGAP32, ZNF662, SLC33A1, SLC16A6, OTOGL, MTRF1, PHLDA1, ZNF232, IGFBP5, AGRN, KLHL25, TTC39A, FZD3, ZKSCAN3, GSKIP, GAREM2, SLC25A10, APBA1, B3GALNT2, YEATS4, SPOUT1, SLC25A42, RNF152, ZNF821, CNTN2, KPTN, AKR1B10, MAB21L3, GPR35, DNAJC25-GNG10, ZFYVE19, LRRC23, SLC19A2, THRA, UBA6, EVL, PIF1, CXCL8, WNT7B, MED24, CYB5R5, RPL36A, C3, ARMC2, SAA2, TMEM63A, PDCD10, SPEG, NKAP, CFAP299, RPA1, EPB41, NCF2, ZNF211, JMY, NEURL4, VILL, ACKR3, PFDN2, ABCA3, PTPRN, TELO2, BEX1, CCDC157, INSYN2B, DEAF1, ZNF566, FCGBP, VMA12, SLF1, TMEM92, DEPP1, PRKD2, MCAM, NPAS1, GLRX
